Paper: PMC13713581
Gene lists read by software from the paper's tables and supplementary files (Rummagene). Names were converted to human gene symbols, whatever the organism studied; row order is not kept.

Column: 41375_2026_3095_MOESM2_ESM.xlsx-NRF2_genesets-Constitutive_NRF2_activation_signature_Goldstein_et_al
Genes (47): ABCB6 ABCC2 ABHD4 AKR1B1 AKR1B10 AKR1B15 AKR1C2 AKR1C3 AKR1C4 ALDH3A2 CABYR CBR1 CYP4F11 CYP4F3 F2RL2 FECH FTL G6PD GCLM GLA GPX2 GSR HHIPL2 HTATIP2 KYNU LRP8 MAFG ME1 MGST1 NEIL3 NQO1 NR0B1 OSGIN1 PANX2 PGD PRDX1 RSPO3 SLC7A11 SPP1 SRXN1 TALDO1 TRIM16 TSKU TXN TXNRD1 UCHL1 UGDH

Column: 41375_2026_3095_MOESM7_ESM.xlsx-ortholog_mapping-ortholog_gene; 41375_2026_3095_MOESM7_ESM.xlsx-ortholog_mapping-gene_id
Genes (249): ABAT ABCB6 ABCC1 ABCC2 ABCC4 ABHD4 ACSS2 ACTB ADCY9 ADGRG1 ADH7 AGL AIM2 AIP AKIRIN2 AKNA ALAD ALDH3A1 ANGPTL6 ANKS6 ATF1 ATIC ATP2A2 ATP6V1C1 ATRN AVPI1 B3GALNT2 BLTP3B BLVRB CALCRL CALM1 CAP2 CAT CC2D2B CCDC43 CCDC71L CCNA2 CCNB2 CCNF CD151 CD276 CD300A CDC42BPA CDK2AP2 CDS2 CENPA CENPE CHPF2 CHST1 CHSY1 CKAP2L CLEC4D CLIC4 CLINT1 CLTC CMAS CNTN3 COMT CREG1 CRELD1 CTNNA1 CTSD CUL5 CYB5A CYB5R3 DAP DERA DNAH10 DNAJB14 DTWD1 EHD1 EIF4EBP1 EIF4G1 EPB41 EPDR1 ESD EXOC6 FAF1 FAM220A FANCE FANCL FECH FLNA FRYL FTH1 FTL FYB1 G2E3 GAA GBE1 GCLC GCLM GGT5 GLRX5 GMDS GMPR2 GOLIM4 GPD2 GSR GSS GSTA1 GSTA2 GSTA4 GTF2I GYPA GYPC HAX1 HDGF HIBCH HINT1 HMGCR HSD3B1 HTATIP2 IDE INF2 IPO13 IRAK1 ITGB5 KCMF1 KDM5B KEAP1 KIAA1191 KIF2A LIMS1 LRIF1 LRP8 LYN MBNL1 ME1 MECP2 MEST MICU1 MINPP1 MOCS1 MSI2 NCF2 NCKAP1 NEK2 NINL NMB NOL3 NQO1 NR4A1 NUCB1 NUDT11 NYX OAZ1 OSGIN1 PAK1IP1 PARVB PCBP3 PGD PGRMC1 PHKB PHOSPHO1 PIGN PIK3CG PINK1 PIR PKHD1L1 POMP PPARD PRDX3 PRKAR2B PSMA2 PSMA3 PSMA5 PSMB4 PSMC1 PSMD11 PSMD5 PSMD7 PSME4 PTBP3 PTGIR PTGR1 RAB10 RAB11A RAB11B RAB27B RALGAPA2 RALGAPB RBM38 RBPJ RFESD RHEB RIDA RNF115 RNF141 ROCK2 RPA1 RRAGC SAP130 SCYL1 SH3D19 SLC3A2 SLC46A3 SLC48A1 SLC6A6 SLC6A9 SLC7A11 SMOX SNTB2 SOD1 SPECC1L SPTA1 SQSTM1 SRD5A3 SRP14 SRR SRXN1 SSTR5 SSX2IP ST3GAL6 STAG1 STK32A STK38L STRN3 STRN4 TALDO1 TBCA THEM6 TINAGL1 TKFC TMCC2 TMEM158 TPM1 TRAPPC9 TRIM16 TRIM24 TTC12 TTC7B TUBA1C TUBB2A TXNRD1 UBA3 UBXN4 UCP2 USP9X VCP VDAC3 VOPP1 VPS13A VSIG10 WDR1 ZC3H13 ZFAND5 ZFR ZNF414

Column: 41375_2026_3095_MOESM7_ESM.xlsx-hr_univariate-gene_id; 41375_2026_3095_MOESM7_ESM.xlsx-hr_univariate-symbol
Genes (51): ABHD4 ADGRG1 ANGPTL6 ANKS6 ATRN CALCRL CCDC71L CD276 CDC42BPA CHPF2 CHSY1 CKAP2L CLEC4D CLIC4 CLINT1 COMT CRELD1 CUL5 CYB5A DNAH10 EIF4EBP1 FANCE G2E3 GBE1 GCLM GGT5 GMPR2 GSTA4 HINT1 KDM5B KIAA1191 LRP8 ME1 MEST MOCS1 NCKAP1 NINL NMB NUCB1 PCBP3 PPARD PRKAR2B PTGR1 SAP130 SLC7A11 THEM6 TPM1 UBXN4 VOPP1 VPS13A ZFAND5

Column: 41375_2026_3095_MOESM7_ESM.xlsx-lasso_coeffs-gene_id; 41375_2026_3095_MOESM7_ESM.xlsx-lasso_coeffs-symbol
Genes (20): ANKS6 CALCRL CD276 CDC42BPA CLEC4D CLIC4 CYB5A EIF4EBP1 FANCE G2E3 LRP8 ME1 MOCS1 NCKAP1 NINL PTGR1 THEM6 TPM1 UBXN4 VOPP1
